Paper: PMC13536948
Gene lists read by software from the paper's tables and supplementary files (Rummagene). Names were converted to human gene symbols, whatever the organism studied; row order is not kept.

Column: SC-OLF-D6SC05807H-s001.pdf-3-S22; SC-017-D6SC05807H-s001.pdf-3-S22
Genes (5): RPS26, RPS25, RPS27, RPS23, RPS24
